Paper: PMC8467780
Gene lists read by software from the paper's tables and supplementary files (Rummagene). Names were converted to human gene symbols, whatever the organism studied; row order is not kept.

Column: animals-11-02636.nxml--Gene_Symbol
Caption: Transfer Membrane; #IPVH00010, Millipore; Burlington, MA, USA. The primary antibodies used are shown in **Table 2**  Antibodies used for Western blottingPTGS-2PTGES-2PTGES-3PTGER1PTGER2PTGER3PTGER4PGFSPTGFRPTGISPTGIROPNHOXA10ACTB
Genes (14): PTGIS, PTGER1, SPP1, PTGES3, AKR1C3, HOXA10, PTGIR, PTGER4, PTGES2, PTGFR, PTGS2, PTGER3, PTGER2, ACTB

Column: animals-11-02636.nxml--Protein
Genes (11): HOXA10, PTGER2, ACTB, PTGER3, PTGFR, PTGIS, PTGIR, SPP1, AKR1C3, PTGER4, PTGER1
